Paper: PMC4353653
Source: Rummagene, which extracts columns of genes from supplementary tables. Genes are given as human symbols even where the study used another organism, and not in the table's order.

Column: v1.xml-Table_2-Gene_amplified
Genes (23): BEST1 CRX DLX1 EMX1 FABP7 ISL1 KLF4 LHX2 LIN28A NANOG NEUROD1 NEUROD4 OTX2 PAX6 POU5F1 RAX RPE65 SERPINF1 SIX3 SIX6 SOX1 SOX2 VSX2
